Paper: PMC5374547 (part 5 of 5)
Gene lists read by software from the paper's tables and supplementary files (Rummagene). Names were converted to human gene symbols, whatever the organism studied; row order is not kept.

Column: 12859_2017_1467_MOESM2_ESM.xlsx-Hallmark_genes-Unnamed_3
Caption: As described previously (see the Data sources section), we collect a list of 4**2**  GO terms and related genes associated with 10 hallmarks of cancer. There are 40 unique GO terms associated with 10 hallmarks of cancer. Only 5 cancer hallmarks (Self Sufficiency in Growth Signals, Insensitivity to Antigrowth Signals, Evading Apoptosis, Tissue Invasion and Metastasis, and Genome Instability and Mutation) have related gene sets in more than half associated GO terms. (XLSX 72 kb)
Genes (19): AGGF1, CLDN8, DLC1, EID2, F2RL2, FGF18, HNRNPAB, HTATIP2, IL9R, KNG1, MMS19, NBN, PLAAT4, RPL17, RTN4, SNCA, TBX3, TRAF2, UBE2N

Column: 12859_2017_1467_MOESM2_ESM.xlsx-Hallmark_genes-Unnamed_4
Genes (20): ARHGDIG, BTG1, CBX4, CLDN7, DCBLD2, F2RL3, MAP3K20, MBL2, MLH1, NRP2, OSMR, PGF, PML, RARRES1, S100A4, SET, SLC44A2, SNX6, SPHK1, XRCC4

Column: 12859_2017_1467_MOESM2_ESM.xlsx-Hallmark_genes-Unnamed_5
Genes (19): ACVRL1, AIF1, BMP10, BMP2, BTK, CADM1, CADM3, CNOT8, FOXO1, GLI2, GTPBP4, NUSAP1, PDGFA, PIF1, RAD51C, RNH1, SPHK1, VAPA, ZNF675

Column: 12859_2017_1467_MOESM2_ESM.xlsx-Hallmark_genes-Unnamed_6
Genes (19): ADAM10, AIF1, AMOT, BCAR1, DERL2, F13A1, HCFC1, IL18, MAP3K7, MPZL2, NRTN, PF4, PTEN, RPRM, TBK1, TLK1, TNFSF18, TRIM28, XRCC3

Column: 12859_2017_1467_MOESM2_ESM.xlsx-Hallmark_genes-Unnamed_7
Genes (20): ACVRL1, ADRB3, BCAR1, BIRC5, BTC, CDT1, CLDN9, FOXO4, GDNF, GNA12, MAP3K6, NRP1, RHOB, SPINK5, TGFB3, TLK2, TNFSF12, TNFSF15, TSPAN6, XRCC2

Column: 12859_2017_1467_MOESM2_ESM.xlsx-Hallmark_genes-Unnamed_8
Genes (18): ACVRL1, ASNS, CHRNA7, CIAPIN1, EDN1, FOXO4, GLI1, HGF, LATS1, MAP3K5, MMRN1, NF2, PEG10, PML, TERF2IP, TLR6, TLR8, XRCC6

Column: 12859_2017_1467_MOESM2_ESM.xlsx-Hallmark_genes-Unnamed_9
Genes (18): BMP7, CADM1, CDKN2D, CITED2, FGF10, HMGCR, MAP3K4, MXI1, OSGIN1, OTUD7B, PPARGC1A, PRIM1, PTEN, SETX, SPINK5, TGFB1, TGFB2, TNFSF12

Column: 12859_2017_1467_MOESM2_ESM.xlsx-Hallmark_genes-Unnamed_10
Genes (18): AGGF1, ANGPTL3, BCAR1, CDHR2, CLDN4, CRIPTO, DIRAS3, ERCC4, GP9, IGHMBP2, IL31RA, LATS2, MAP3K7, MUTYH, TGFB1, TGFB2, TTK, VWC2

Column: 12859_2017_1467_MOESM2_ESM.xlsx-Hallmark_genes-Unnamed_11
Genes (20): ARAP3, CCND1, CDH13, CFHR1, CLDN3, CUL3, IL17F, MAGED1, MAP3K9, MUTYH, MYD88, ORC4, PPT1, RUNX1, SERPINE1, TERF2, TGFB2, TNFSF12, TNFSF13, TPT1

Column: 12859_2017_1467_MOESM2_ESM.xlsx-Hallmark_genes-Unnamed_12
Genes (19): ANGPTL4, APOA5, CLDN6, CTNNB1, CUL2, ENPEP, ERCC1, EREG, FAS, IL15, KRT1, MIA3, OGT, PRIM2, RAD21, RHOB, RHOH, TGFB1, TMEM9B

Column: 12859_2017_1467_MOESM2_ESM.xlsx-Hallmark_genes-Unnamed_13
Genes (16): C2, CCND3, CDKN2A, CDKN2B, CDKN2D, CHRNA7, CUL5, DDAH2, GLI2, KNG1, LMO4, MDFI, PMS2, QRFP, TGFB2, TNFSF12

Column: 12859_2017_1467_MOESM2_ESM.xlsx-Hallmark_genes-Unnamed_14
Genes (17): ACVR1B, ANGPTL3, API5, CD2AP, CDKN2A, CLDN5, EPGN, F12, IFNK, IL1A, MIER1, PMS2, POLG2, PTPRC, RND1, ROS1, VIPR1

Column: 12859_2017_1467_MOESM2_ESM.xlsx-Hallmark_genes-Unnamed_15
Genes (16): ABRA, API5, BSG, CARD8, CCND2, CDKN2B, CDSN, GDNF, IL1A, IL31RA, L3MBTL4, PMS1, RUNX1, TGFBI, TRAF6, TSPYL2

Column: 12859_2017_1467_MOESM2_ESM.xlsx-Hallmark_genes-Unnamed_16
Genes (15): ANGPTL4, B4GALNT2, BCL10, BUD31, CDC6, CDKN2A, CDKN2C, CIB1, F10, GEM, IL11, IL4, NF2, PTEN, TGFA

Column: 12859_2017_1467_MOESM2_ESM.xlsx-Hallmark_genes-Unnamed_17
Genes (17): APOA4, CDKN2D, COL4A3, EGF, F8, FAM107A, GPHRA, GTPBP4, MARK4, OPA1, PCBP4, POLL, PTPRC, RASA1, SHH, SLA2, TGFB2

Column: 12859_2017_1467_MOESM2_ESM.xlsx-Hallmark_genes-Unnamed_18
Genes (17): BCL10, BRAF, CCDC88A, CD28, CDKN2C, CDKN2D, COL4A2, CRTAM, CXCL10, F9, IL10, IL1B, MARK1, NLK, POLI, REG3A, SPN

Column: 12859_2017_1467_MOESM2_ESM.xlsx-Hallmark_genes-Unnamed_19
Genes (16): ARHGDIA, BRAP, BST2, CD47, CDK11A, F7, IFNL1, NF1, POLH, PRKCG, RHOB, SOCS2, SSR1, TAOK3, TENM1, TGFB2

Column: 12859_2017_1467_MOESM2_ESM.xlsx-Hallmark_genes-Unnamed_20
Genes (16): ARHGDIB, CDK5RAP1, CDKN2A, CDKN2D, CRYAA, CUL1, CUL3, IFNL1, MARK2, POLG, RAD9A, SLA2, SOCS1, SPHK1, VCL, WAS

Column: 12859_2017_1467_MOESM2_ESM.xlsx-Hallmark_genes-Unnamed_21
Genes (16): CD47, CD93, CRYAB, DFFA, GOLT1B, IL1A, LIG1, MALT1, MYC, NF1, NPR1, POLB, PROC, PRSS2, THY1, WNT1

Column: 12859_2017_1467_MOESM2_ESM.xlsx-Hallmark_genes-Unnamed_22
Genes (15): CD36, CDK11B, CIDEA, CUL1, GTPBP4, HTR1A, MCM3, NFAM1, POLE, RELA, ROBO1, ROR1, SAA1, SOCS3, TNNI3

Column: 12859_2017_1467_MOESM2_ESM.xlsx-Hallmark_genes-Unnamed_23
Genes (16): ANG, CBY1, CGRRF1, CRYAB, DDX11, DFFA, FADD, FOXP3, LIG3, MAP2K6, ORC1, PLG, ROBO2, ROR2, SERTAD3, THBD

Column: 12859_2017_1467_MOESM2_ESM.xlsx-Hallmark_genes-Unnamed_24
Genes (14): CD40, CDA, CDK2, COL11A1, CRIPTO, DLG1, EIF2AK3, EREG, FRZB, IFNL1, NCR1, RAD9A, RELA, SERPINF1

Column: 12859_2017_1467_MOESM2_ESM.xlsx-Hallmark_genes-Unnamed_25
Genes (14): ALX1, BCL2A1, BCL6, BTG1, HNF4A, KHDRBS1, LIG4, OSTF1, RAD51, S1PR3, SEMA3B, SSTR4, TAX1BP3, TRAT1

Column: 12859_2017_1467_MOESM2_ESM.xlsx-Hallmark_genes-Unnamed_26
Genes (16): BRAP, CD1D, CHRNA7, DLG1, F5, HRK, IL20, KAT5, NDUFS3, NFKBIB, PIM1, PTHLH, PURA, STAB1, TP53, UNC5C

Column: 12859_2017_1467_MOESM2_ESM.xlsx-Hallmark_genes-Unnamed_27
Genes (15): AMOT, DUSP10, ENO1, FASTKD4, GLP2R, GNAQ, HRK, PIM1, RAD1, RFC3, SPON2, SSTR5, SYK, THY1, TRIM38

Column: 12859_2017_1467_MOESM2_ESM.xlsx-Hallmark_genes-Unnamed_28
Genes (15): CD40LG, EGFR, FOXH1, INHA, IP6K2, LAMTOR5, NPPB, PNKP, RFC4, S1PR2, SIGIRR, SSTR2, SYK, UBE2N, VOPP1

Column: 12859_2017_1467_MOESM2_ESM.xlsx-Hallmark_genes-Unnamed_29
Genes (14): AMBP, ATP2C1, BCL10, BCL2L10, DUSP16, EBI3, F2, JMY, LAT2, NME2, RFC3, RPAIN, S100A2, SERTAD2

Column: 12859_2017_1467_MOESM2_ESM.xlsx-Hallmark_genes-Unnamed_30
Genes (13): EGFR, EREG, GTPBP4, GUCY2F, MATK, MFN2, MIB2, NME5, NOL8, RFC1, RPAIN, SIRPG, TFPI

Column: 12859_2017_1467_MOESM2_ESM.xlsx-Hallmark_genes-Unnamed_31
Genes (15): CBLC, EGFR, EREG, FYN, GTPBP4, NME2, PPM1G, RAD17, RIPK2, SPHK1, SPRR3, SSTR3, TAOK2, TMX1, VANGL2

Column: 12859_2017_1467_MOESM2_ESM.xlsx-Hallmark_genes-Unnamed_32
Genes (15): ADAMTS8, ADRB2, CAPNS1, CCDC88A, CDK2AP1, HMGB1, IKBKG, INHBA, MGP, NEK6, NME2, PROS1, TAOK3, TMX1, TP53

Column: 12859_2017_1467_MOESM2_ESM.xlsx-Hallmark_genes-Unnamed_33
Genes (14): CD164, CD3E, DHRS2, DUSP22, GGCX, IL12A, KRT18, NME1, NRXN3, ORC5, PPP5C, RAD23B, SMAD4, SOST

Column: 12859_2017_1467_MOESM2_ESM.xlsx-Hallmark_genes-Unnamed_34
Genes (14): ATR, CD40LG, CERCAM, DCBLD2, EIF4G2, FASTKD4, HMGB2, IL12B, LITAF, MDGA1, NDUFA13, RAD17, SSTR1, TSC1

Column: 12859_2017_1467_MOESM2_ESM.xlsx-Hallmark_genes-Unnamed_35
Genes (14): ALOX15B, BLM, CD79A, CTNNA3, GUCY2C, IL21, NLRP12, OTX2, PA2G4, REV3L, RTN4RL1, SMAD3, TXNDC5, UBE2V1

Column: 12859_2017_1467_MOESM2_ESM.xlsx-Hallmark_genes-Unnamed_36
Genes (14): ADORA2A, AFAP1L2, CD33, CHMP1A, ENPP7, GAS6, HGS, MARK4, MRE11, NRDC, RB1, THY1, TNFAIP8, VEGFA

Column: 12859_2017_1467_MOESM2_ESM.xlsx-Hallmark_genes-Unnamed_37
Genes (14): ALOX15B, AMIGO1, ATM, CAPRIN2, CXXC5, FYRD1, HMGB2, NRXN1, PABPC4, RAD23A, SMURF1, TNFAIP8, VEGFA, VEGFB

Column: 12859_2017_1467_MOESM2_ESM.xlsx-Hallmark_genes-Unnamed_38
Genes (13): BTG4, CD84, GUCY2D, HSPB1, HUS1, MNT, MYH9, PF4, PTHLH, RERG, TAB2, TNFAIP3, WRNIP1

Column: 12859_2017_1467_MOESM2_ESM.xlsx-Hallmark_genes-Unnamed_39
Genes (13): ACVR1, ADAMTS1, ADRB3, AMIGO2, FYRD1, GH1, INHBA, ITGB3, MAPK8, NEXN, NME2, POLA1, UBE2V1

Column: 12859_2017_1467_MOESM2_ESM.xlsx-Hallmark_genes-Unnamed_40
Genes (12): ATP5IF1, BTG3, CDC42BPG, ERC1, LMAN1, NCAM2, PPP1R9B, RAC1, SIRPG, SLIT1, TIPIN, UBE2V2

Column: 12859_2017_1467_MOESM2_ESM.xlsx-Hallmark_genes-Unnamed_41
Genes (11): AMIGO3, ERN1, MYO18A, NME1, PLCE1, RGS1, RPA4, SLIT2, TGFB1I1, TRAF7, XAB2

Column: 12859_2017_1467_MOESM2_ESM.xlsx-Hallmark_genes-Unnamed_42
Genes (12): CDKN1A, CEP43, EGF, EMP3, F13B, FOXC1, POLE2, RGS2, RPA1, SIRPG, THY1, TNFRSF6B

Column: 12859_2017_1467_MOESM2_ESM.xlsx-Hallmark_genes-Unnamed_43
Genes (12): CD34, CDKN1B, EIF2AK2, GADD45A, HMGB1, MIA3, RAD51B, RGS3, TFAM, TRAF6, VEGFA, VEGFC

Column: 12859_2017_1467_MOESM2_ESM.xlsx-Hallmark_genes-Unnamed_44
Genes (12): ATP2C1, CD34, CDKN2AIP, ENPP7, GCLC, GP1BA, MST1R, POLQ, PPP1R15A, RGS4, RPA2, TRAF5

Column: 12859_2017_1467_MOESM2_ESM.xlsx-Hallmark_genes-Unnamed_45
Genes (12): APBB2, CCL2, CFLAR, CLIC4, ING4, LAMC1, LST1, NPTN, NTHL1, ORC2, RGS5, RTN4RL2

Column: 12859_2017_1467_MOESM2_ESM.xlsx-Hallmark_genes-Unnamed_46
Genes (12): ALOX15B, APBB1, ASF1A, CARD9, CDC42BPA, CDC45, CLDN1, ENTPD1, IFITM1, MCL1, MCTS1, PPP2R3B

Column: 12859_2017_1467_MOESM2_ESM.xlsx-Hallmark_genes-Unnamed_47
Genes (12): ALOX12, BCL2L2, CLDN2, DERL2, PLAT, RECQL4, RGS9, SEMA4F, STK11, TAOK2, TSPYL2, UMOD

Column: 12859_2017_1467_MOESM2_ESM.xlsx-Hallmark_genes-Unnamed_48
Genes (11): CDC42BPB, CHEK1, CNTN4, ERBB2, EXO1, IFNW1, IL2, ITGB1BP1, KLK8, LGALS1, PPT1

Column: 12859_2017_1467_MOESM2_ESM.xlsx-Hallmark_genes-Unnamed_49
Genes (12): BCL2L1, CLDN16, HSPA1B, IL12A, MSH6, NF1, RECQL5, SESN1, SIRPB1, TAOK3, TIPIN, ZBTB17

Column: 12859_2017_1467_MOESM2_ESM.xlsx-Hallmark_genes-Unnamed_50
Genes (12): BCL2L1, CLDN17, FTH1, HSPA1B, IL4R, ITGA2, NDFIP1, NF2, OPHN1, SESN1, TIMP1, TREX2

Column: 12859_2017_1467_MOESM2_ESM.xlsx-Hallmark_genes-Unnamed_51
Genes (11): BRCA2, C4BPB, CD74, CLDN18, CNTN4, LIF, MSH3, NDFIP2, NPM1, TICAM1, UHMK1

Column: 12859_2017_1467_MOESM2_ESM.xlsx-Hallmark_genes-Unnamed_52
Genes (11): ATR, EMCN, IL12RB2, MLF1, MSH2, PEA15, PRKRA, SIAH1, TICAM2, TMPRSS6, TPD52L1

Column: 12859_2017_1467_MOESM2_ESM.xlsx-Hallmark_genes-Unnamed_53
Genes (11): ADGRB1, AKT1S1, ANP32A, CDK5R1, GMNN, LAMC1, MALT1, PLAGL1, PLG, RAD54L, REG1A

Column: 12859_2017_1467_MOESM2_ESM.xlsx-Hallmark_genes-Unnamed_54
Genes (11): ALB, ATM, ECM1, GKAP1, HEXIM2, IL12RB1, MSH5, SFTPD, TNF, UBB, VWF

Column: 12859_2017_1467_MOESM2_ESM.xlsx-Hallmark_genes-Unnamed_55
Genes (11): AGGF1, AIMP1, BRCA1, BRD8, CD59, CLDN19, HEXIM1, IL12B, LGALS9, NPM1, S100A11

Column: 12859_2017_1467_MOESM2_ESM.xlsx-Hallmark_genes-Unnamed_56
Genes (10): ATR, AVP, CDC123, F2R, GLO1, GML, PKHD1, SHROOM2, TRADD, VCP

Column: 12859_2017_1467_MOESM2_ESM.xlsx-Hallmark_genes-Unnamed_57
Genes (10): ADRA2A, AIFM3, ARHGDIA, B4GALT7, CDK5R1, CDKN1C, NINJ2, POLD1, RUNX3, TP73

Column: 12859_2017_1467_MOESM2_ESM.xlsx-Hallmark_genes-Unnamed_58
Genes (10): ABI3, ABL1, ANGPTL4, APC, CLDN10, GIP, LAMB1, RUNX3, TDG, TRAF3IP2

Column: 12859_2017_1467_MOESM2_ESM.xlsx-Hallmark_genes-Unnamed_59
Genes (9): ABI2, AIFM1, APOL3, BMP4, CFLAR, COL18A1, DNAJA2, ITGB2, RAD54B

Column: 12859_2017_1467_MOESM2_ESM.xlsx-Hallmark_genes-Unnamed_60
Genes (9): BECN1, BMP2, CRNN, IL6R, ITGB2, NOTCH2, PARP3, TGFBR1, TP53I11

Column: 12859_2017_1467_MOESM2_ESM.xlsx-Hallmark_genes-Unnamed_61
Genes (9): CLDN11, CXCL8, ELMO1, GNRH1, IKBKE, PF4, SMC1A, SPHK1, TGFBR2

Column: 12859_2017_1467_MOESM2_ESM.xlsx-Hallmark_genes-Unnamed_62
Genes (8): ABL1, ARHGEF11, CIDEA, CX3CL1, KLF10, SPHK1, TNFSF10, TP53BP2

Column: 12859_2017_1467_MOESM2_ESM.xlsx-Hallmark_genes-Unnamed_63
Genes (9): CD276, CLDN12, EREG, GMNN, ITGB1, KLF11, PARP1, PLK2, TAX1BP1

Column: 12859_2017_1467_MOESM2_ESM.xlsx-Hallmark_genes-Unnamed_64
Genes (9): AZU1, ITGB1, NBN, NOTCH2, NUP62, RIPK1, S100A11, SLAMF1, SMAD3

Column: 12859_2017_1467_MOESM2_ESM.xlsx-Hallmark_genes-Unnamed_65
Genes (9): BFAR, BRCA2, CALCA, CDH5, CDKN2AIP, GAS1, LAMA1, TXN, UVRAG

Column: 12859_2017_1467_MOESM2_ESM.xlsx-Hallmark_genes-Unnamed_66
Genes (9): CDKN1A, CDKN3, CLDN14, FOXC2, FOXP3, HDAC3, MIA3, MLH1, SLC20A1

Column: 12859_2017_1467_MOESM2_ESM.xlsx-Hallmark_genes-Unnamed_67
Genes (8): ADRA1D, CLDN15, DOCK2, DRC4, FASLG, FMOD, GAS7, RNF7

Column: 12859_2017_1467_MOESM2_ESM.xlsx-Hallmark_genes-Unnamed_68
Genes (10): ANOS1, APC2, BMI1, CALCA, CDKN1C, FANCG, GJA1, HDAC1, NUP62, RERG

Column: 12859_2017_1467_MOESM2_ESM.xlsx-Hallmark_genes-Unnamed_69
Genes (10): ANXA9, CCNO, CDKN1C, CKLF, ECEL1, FGF7, HDAC1, NOTCH2, SFRP1, TP63

Column: 12859_2017_1467_MOESM2_ESM.xlsx-Hallmark_genes-Unnamed_70
Genes (10): FANCA, MKNK2, MUL1, NECTIN1, NOTCH2, NRP1, NUP62, PPP1R9B, PRSS3, SFRP1

Column: 12859_2017_1467_MOESM2_ESM.xlsx-Hallmark_genes-Unnamed_71
Genes (9): CANT1, CDKN1B, FANCC, IFI6, MKNK1, NAP1L1, SFTPD, TRO, TSC1

Column: 12859_2017_1467_MOESM2_ESM.xlsx-Hallmark_genes-Unnamed_72
Genes (9): GLI1, KRT2, MAPK12, NECTIN3, NUP62, RTN4, SHISA5, TRIM13, UBE2A

Column: 12859_2017_1467_MOESM2_ESM.xlsx-Hallmark_genes-Unnamed_73
Genes (9): ACVR1B, CUL4A, ETS1, FLT3LG, IER3, IL7R, NECTIN2, REV1, TNN

Column: 12859_2017_1467_MOESM2_ESM.xlsx-Hallmark_genes-Unnamed_74
Genes (9): AIMP1, B4GALNT2, DDB1, FABP3, HTATIP2, NOD2, RASSF1, SORBS1, TNFRSF11A

Column: 12859_2017_1467_MOESM2_ESM.xlsx-Hallmark_genes-Unnamed_75
Genes (8): CD24, CSNK2B, GTF2H4, MYO16, NDUFS4, NOD1, NUAK2, PKD1

Column: 12859_2017_1467_MOESM2_ESM.xlsx-Hallmark_genes-Unnamed_76
Genes (9): ARAP3, AXL, BNIP3, CLCF1, HGS, IL4, PPP1R13B, RASA1, TP53

Column: 12859_2017_1467_MOESM2_ESM.xlsx-Hallmark_genes-Unnamed_77
Genes (10): ANG, ANGPTL3, APTX, BMP1, GLMN, HMOX1, IGF1, KAT2B, NFKB1, PRDX2

Column: 12859_2017_1467_MOESM2_ESM.xlsx-Hallmark_genes-Unnamed_78
Genes (9): ADRA1A, APBB2, CASP8, NF2, NFKB1, PLPP1, PRDX2, PRKCG, TGFA

Column: 12859_2017_1467_MOESM2_ESM.xlsx-Hallmark_genes-Unnamed_79
Genes (10): BMP7, COL13A1, FOSL1, GPX1, IGF2, LAMB1, RAD52, TICAM1, TRIAP1, UTP20

Column: 12859_2017_1467_MOESM2_ESM.xlsx-Hallmark_genes-Unnamed_80
Genes (10): APBB1, BAG4, DUSP4, GPX1, LDOC1, MYC, NLGN1, PLPP3, TICAM2, UBE2B

Column: 12859_2017_1467_MOESM2_ESM.xlsx-Hallmark_genes-Unnamed_81
Genes (10): BAG4, DUSP2, FABP7, HPGD, LGALS7, RAD50, RHOA, RHOG, SCG2, TRIAP1

Column: 12859_2017_1467_MOESM2_ESM.xlsx-Hallmark_genes-Unnamed_82
Genes (8): ATP23, CASP3, CLDN22, CSNK1D, SERTAD1, SST, TGFA, THBS4

Column: 12859_2017_1467_MOESM2_ESM.xlsx-Hallmark_genes-Unnamed_83
Genes (8): BAG1, CELSR1, CSNK1E, FGF4, PARD6B, RAD51, THAP12, TMEM101

Column: 12859_2017_1467_MOESM2_ESM.xlsx-Hallmark_genes-Unnamed_84
Genes (8): CDC7, CLCF1, CLDN20, GSK3B, GTF2H1, KLF4, RHOC, S100P

Column: 12859_2017_1467_MOESM2_ESM.xlsx-Hallmark_genes-Unnamed_85
Genes (8): CASP1, CLDN23, FABP6, LRP6, LYN, NF2, PAX7, RBBP8

Column: 12859_2017_1467_MOESM2_ESM.xlsx-Hallmark_genes-Unnamed_86
Genes (8): CCKBR, CDH13, CXCL8, DHCR24, LRP8, LTBR, OPRM1, UBE2N

Column: 12859_2017_1467_MOESM2_ESM.xlsx-Hallmark_genes-Unnamed_87
Genes (8): CD209, CLN3, DLEC1, DUSP9, EGR4, LYN, RECQL, TBX5

Column: 12859_2017_1467_MOESM2_ESM.xlsx-Hallmark_genes-Unnamed_88
Genes (8): ACVRL1, CDK6, CYFIP2, DUSP8, NF1, NFAM1, NOL3, XPC

Column: 12859_2017_1467_MOESM2_ESM.xlsx-Hallmark_genes-Unnamed_89
Genes (7): BTG2, CDK1, CDK4, HPGD, IGFBP7, SPHK1, WLS

Column: 12859_2017_1467_MOESM2_ESM.xlsx-Hallmark_genes-Unnamed_90
Genes (7): DPYSL5, DUSP6, ECT2, GADD45G, IGFBP6, NOP2, PROC

Column: 12859_2017_1467_MOESM2_ESM.xlsx-Hallmark_genes-Unnamed_91
Genes (8): AMIGO2, BAP1, CDK2, DDB2, FLNA, GNA13, PLG, SERPINB9

Column: 12859_2017_1467_MOESM2_ESM.xlsx-Hallmark_genes-Unnamed_92
Genes (7): CDH13, HOXC10, MTSS1, PAWR, PROK2, RUVBL2, UBE2N

Column: 12859_2017_1467_MOESM2_ESM.xlsx-Hallmark_genes-Unnamed_93
Genes (8): ACVR2A, BNIP1, CXCR2, GNA14, NHEJ1, PTEN, SERPINB9, SPDYA

Column: 12859_2017_1467_MOESM2_ESM.xlsx-Hallmark_genes-Unnamed_94
Genes (7): CIAO1, GADD45A, GRM4, MPZL1, PARP9, PSEN1, WARS1

Column: 12859_2017_1467_MOESM2_ESM.xlsx-Hallmark_genes-Unnamed_95
Genes (8): AMOT, BNIP1, BNIPL, GNA15, NCK2, TNFRSF10D, WRNIP1, ZDHHC17

Column: 12859_2017_1467_MOESM2_ESM.xlsx-Hallmark_genes-Unnamed_96
Genes (8): ADRB2, BNIP2, CD86, CGREF1, GRIK1, TNFRSF10D, TRIP6, UNG

Column: 12859_2017_1467_MOESM2_ESM.xlsx-Hallmark_genes-Unnamed_97
Genes (8): ACVR2B, ANG, BNIP2, EREG, FEZ2, GRIK2, HIPK3, POLA1

Column: 12859_2017_1467_MOESM2_ESM.xlsx-Hallmark_genes-Unnamed_98
Genes (8): CCL3L3, CFL1, FEZ1, GRIK3, HIPK3, SMUG1, TNFRSF10B, TNFSF13B

Column: 12859_2017_1467_MOESM2_ESM.xlsx-Hallmark_genes-Unnamed_99
Genes (7): CDK10, CFL1, EREG, GNA11, NCK1, RPA1, SERPINB2

Column: 12859_2017_1467_MOESM2_ESM.xlsx-Hallmark_genes-Unnamed_100
Genes (7): CHRM1, DLG5, ERCC8, FCMR, GNA12, SERPINB2, ZDHHC13

Column: 12859_2017_1467_MOESM2_ESM.xlsx-Hallmark_genes-Unnamed_101
Genes (7): AVEN, CD81, CDC6, FCMR, GRIK4, RIPK1, SUMO1

Column: 12859_2017_1467_MOESM2_ESM.xlsx-Hallmark_genes-Unnamed_102
Genes (7): AVEN, CTBP1, DHPS, ERCC5, GHRL, HIPK2, TGFB3

Column: 12859_2017_1467_MOESM2_ESM.xlsx-Hallmark_genes-Unnamed_103
Genes (7): CTBP2, ERCC6, GHRL, IL12A, IL12B, IL15, NAIP

Column: 12859_2017_1467_MOESM2_ESM.xlsx-Hallmark_genes-Unnamed_104
Genes (7): EEF1D, ERCC3, NAIP, NR2E3, RBBP4, SEMA4D, TSHR

Column: 12859_2017_1467_MOESM2_ESM.xlsx-Hallmark_genes-Unnamed_105
Genes (7): CDK6, ERCC4, GSTP1, ICOSLG, MAVS, SEMA4D, TGFB1

Column: 12859_2017_1467_MOESM2_ESM.xlsx-Hallmark_genes-Unnamed_106
Genes (7): ACVR1, ALOX12, APEX1, CD164, GSTP1, MARCO, PPM1A

Column: 12859_2017_1467_MOESM2_ESM.xlsx-Hallmark_genes-Unnamed_107
Genes (7): ACVR1, ALOX12, CSF3, FEN1, MXD4, NLRC4, TFG

Column: 12859_2017_1467_MOESM2_ESM.xlsx-Hallmark_genes-Unnamed_108
Genes (7): ALOX12, ERCC1, FNTA, OSM, PRKCZ, TRIM13, VIP

Column: 12859_2017_1467_MOESM2_ESM.xlsx-Hallmark_genes-Unnamed_109
Genes (7): CDKN2A, CXCL5, ERCC2, FKBP1A, MFN2, PRKCZ, YWHAZ

Column: 12859_2017_1467_MOESM2_ESM.xlsx-Hallmark_genes-Unnamed_110
Genes (7): EXO1, NCK2, NLRC3, TBC1D8, TNF, TNFRSF1A, YWHAZ

Column: 12859_2017_1467_MOESM2_ESM.xlsx-Hallmark_genes-Unnamed_111
Genes (7): GALR1, MSH6, PRTN3, RTKN, TMED4, TNF, TNFRSF9

Column: 12859_2017_1467_MOESM2_ESM.xlsx-Hallmark_genes-Unnamed_112
Genes (7): ASNS, CDKN2B, CTF1, PPM1D, REL, RTKN, UPF1

Column: 12859_2017_1467_MOESM2_ESM.xlsx-Hallmark_genes-Unnamed_113
Genes (7): ASNS, BTG2, CSF1, MAP3K3, MDFIC, MIF, MSH3

Column: 12859_2017_1467_MOESM2_ESM.xlsx-Hallmark_genes-Unnamed_114
Genes (7): EREG, GALR3, IGF1R, MIF, MSH2, NAMPT, SLC35B2

Column: 12859_2017_1467_MOESM2_ESM.xlsx-Hallmark_genes-Unnamed_115
Genes (6): BTG1, ERCC5, GALR2, IGF1R, MSH5, RASGRP4

Column: 12859_2017_1467_MOESM2_ESM.xlsx-Hallmark_genes-Unnamed_116
Genes (7): BTG4, CEBPG, ERCC5, PLEKHG5, PTK2B, S1PR1, SH3GLB1

Column: 12859_2017_1467_MOESM2_ESM.xlsx-Hallmark_genes-Unnamed_117
Genes (7): BCL2, CC2D1A, IL1B, SCIN, SH3GLB1, TNP1, TSPAN31

Column: 12859_2017_1467_MOESM2_ESM.xlsx-Hallmark_genes-Unnamed_118
Genes (7): BCL2, BTG3, CD27, IL15RA, PTN, SOD1, TNFRSF18

Column: 12859_2017_1467_MOESM2_ESM.xlsx-Hallmark_genes-Unnamed_119
Genes (6): CDK13, DAD1, MDM2, PTPRC, S1PR3, TP73

Column: 12859_2017_1467_MOESM2_ESM.xlsx-Hallmark_genes-Unnamed_120
Genes (7): ATRX, BCL3, FRS3, GHRL, POU3F2, SECTM1, TNFRSF18

Column: 12859_2017_1467_MOESM2_ESM.xlsx-Hallmark_genes-Unnamed_121
Genes (7): AATF, BCL3, BUD31, CD24, HCLS1, MDM4, MNAT1

Column: 12859_2017_1467_MOESM2_ESM.xlsx-Hallmark_genes-Unnamed_122
Genes (7): AATF, EDA2R, MPG, RASA1, S1PR2, TM4SF4, VEGFD

Column: 12859_2017_1467_MOESM2_ESM.xlsx-Hallmark_genes-Unnamed_123
Genes (6): ATXN3, BIRC2, CD27, CD28, CXCL1, LPAR2

Column: 12859_2017_1467_MOESM2_ESM.xlsx-Hallmark_genes-Unnamed_124
Genes (6): CDH13, CSNK1D, FRS2, ING5, RASA1, SCG2

Column: 12859_2017_1467_MOESM2_ESM.xlsx-Hallmark_genes-Unnamed_125
Genes (6): CD28, CSNK1E, EPGN, ING4, LPAR3, TCIRG1

Column: 12859_2017_1467_MOESM2_ESM.xlsx-Hallmark_genes-Unnamed_126
Genes (7): ALKBH1, EEF1E1, FRK, GPHRA, HSPA9, PIK3R2, STAMBP

Column: 12859_2017_1467_MOESM2_ESM.xlsx-Hallmark_genes-Unnamed_127
Genes (7): HSPA9, HTR2B, NDN, NET1, OGG1, PIK3R2, PTPRC

Column: 12859_2017_1467_MOESM2_ESM.xlsx-Hallmark_genes-Unnamed_128
Genes (6): F2R, IL3, IL4, S1PR4, SCG2, TNFRSF8

Column: 12859_2017_1467_MOESM2_ESM.xlsx-Hallmark_genes-Unnamed_129
Genes (5): ABI1, BCL10, IL3, IL4, IL6

Column: 12859_2017_1467_MOESM2_ESM.xlsx-Hallmark_genes-Unnamed_130
Genes (5): FLT1, IFNL1, IL3, IL6, POU1F1

Column: 12859_2017_1467_MOESM2_ESM.xlsx-Hallmark_genes-Unnamed_133
Genes (5): IL20, IL7, PDF, SPEG, TBX3

Column: 12859_2017_1467_MOESM2_ESM.xlsx-Hallmark_genes-Unnamed_134
Genes (5): ANXA1, GABRR2, IL7, KRT4, TBX2

Column: 12859_2017_1467_MOESM2_ESM.xlsx-Hallmark_genes-Unnamed_135
Genes (5): ANXA1, BIRC6, GABRR1, GPNMB, IL7

Column: 12859_2017_1467_MOESM2_ESM.xlsx-Hallmark_genes-Unnamed_136
Genes (5): ARRB1, BIRC5, BIRC6, FLT3, QSOX1

Column: 12859_2017_1467_MOESM2_ESM.xlsx-Hallmark_genes-Unnamed_137
Genes (5): BIRC5, FGFBP1, FLT4, MIB2, XIAP

Column: 12859_2017_1467_MOESM2_ESM.xlsx-Hallmark_genes-Unnamed_138
Genes (5): CCL1, HCLS1, ING1, SOD1, XIAP

Column: 12859_2017_1467_MOESM2_ESM.xlsx-Hallmark_genes-Unnamed_139
Genes (5): APC, ARHGDIG, BIRC3, IL9, SOD1

Column: 12859_2017_1467_MOESM2_ESM.xlsx-Hallmark_genes-Unnamed_140
Genes (5): ANXA5, BIRC3, CCL3, IGF1, SCG2

Column: 12859_2017_1467_MOESM2_ESM.xlsx-Hallmark_genes-Unnamed_141
Genes (5): ANXA4, ANXA5, CCL2, CLEC11A, NOX4

Column: 12859_2017_1467_MOESM2_ESM.xlsx-Hallmark_genes-Unnamed_142
Genes (5): ADORA2B, ANXA4, CAPN1, CDH13, COL4A3

Column: 12859_2017_1467_MOESM2_ESM.xlsx-Hallmark_genes-Unnamed_143
Genes (5): CDC25B, CDH13, HSP90B1, IFITM1, IL6

Column: 12859_2017_1467_MOESM2_ESM.xlsx-Hallmark_genes-Unnamed_144
Genes (5): CXCR2, HSP90B1, PDS5B, PTK7, SON

Column: 12859_2017_1467_MOESM2_ESM.xlsx-Hallmark_genes-Unnamed_145
Genes (5): BAX, BMPR2, CDH13, NF2, SON

Column: 12859_2017_1467_MOESM2_ESM.xlsx-Hallmark_genes-Unnamed_147
Genes (5): BAX, BNIP3L, CCL8, EPGN, VHL

Column: 12859_2017_1467_MOESM2_ESM.xlsx-Hallmark_genes-Unnamed_148
Genes (5): BABAM2, BNC1, BNIP3L, CXXC5, TBX5

Column: 12859_2017_1467_MOESM2_ESM.xlsx-Hallmark_genes-Unnamed_149
Genes (5): BABAM2, CCL5, ELANE, MPO, NF1

Column: 12859_2017_1467_MOESM2_ESM.xlsx-Hallmark_genes-Unnamed_150
Genes (5): CCL4, CDKN3, LRP5, MPO, MYO18A
